Paper: PMC12526124
Gene lists read by software from the paper's tables and supplementary files (Rummagene). Names were converted to human gene symbols, whatever the organism studied; row order is not kept.

Column: noaf081_suppl_supplementary_materials.docx-2-Target_Name
Genes (9): FOSL2, FOSB, FOSL1, TEAD1, FOS, BRD9, JUND, ZIC2, JUNB
